Paper: PMC10624900 (part 6 of 7)
Source: Rummagene, which extracts columns of genes from supplementary tables. Genes are given as human symbols even where the study used another organism, and not in the table's order.

Column: 41467_2023_42825_MOESM5_ESM.xlsx-Immune_2-Wilcoxon_Rank_Sum_Test_implemented_in_Seurat_FindMarkers
Caption: 1. We employed a modified VINE-seq14 protocol to facilitate vascular nuclei extraction and recovered 46,1**2**  Supplementary Data 2
Genes (542): AAK1, ABCC1, ABHD3, ABI1, ACAP1, ADAMTS17, ADD3, ADGRE5, AGO2, AGTPBP1, AKAP13, AKNA, AKT3, ANK3, ANKRD11, ANKRD36, ANKRD44, ANTXR2, ANXA1, AOAH, APBA2, APBB1IP, ARAP2, ARB2A, ARHGAP15, ARHGAP25, ARHGAP30, ARHGAP35, ARHGDIB, ARHGEF1, ARHGEF3, ARID1B, ARID2, ARID4B, ARID5B, ARIH1, ARPC2, ASH1L, ATF7IP, ATF7IP2, ATG16L1, ATM, ATOSA, ATP11B, ATP2B1, ATP8A1, ATRX, ATXN1, AUTS2, B2M, BACH2, BAZ1A, BBX, BCAS2, BCL11B, BCL2, BIN2, BIRC6, BORCS5, BPTF, BRD1, BRWD1, BTBD9, BTG1, CAB39, CACYBP, CAMK4, CAMKMT, CAPZA1, CARD11, CASK, CASP8, CBFB, CBLB, CCDC88C, CCDC91, CCL5, CCM2, CCND3, CCNH, CCSER2, CD2, CD226, CD247, CD44, CD53, CD6, CD69, CD8A, CD96, CDC14A, CDC42SE2, CDK17, CDK6, CELF2, CEMIP2, CEP85L, CHD1, CHORDC1, CHST11, CLASP1, CLEC2B, CLEC2D, CLIP4, CLK1, CMC1, CMIP, CNOT6L, CNTRL, COG5, COP1, CRLF3, CRYBG1, CXCR4, CYFIP2, CYLD, CYRIB, CYTH1, CYTIP, DDX17, DDX6, DENND1B, DENND4A, DGKD, DIAPH1, DIP2A, DIPK1A, DNAJA1, DNAJB1, DNAJB6, DNAJC1, DOCK10, DOCK11, DOCK2, DOCK8, DPP4, DPYD, DTHD1, DUSP16, DUSP2, DYNC1H1, DYRK1A, ELF1, ELMO1, ELOVL5, EMB, EML4, EPB41, EPC1, EPS15, ERBIN, ERN1, ETS1, EVL, EZR, FAF1, FAM107B, FBXL17, FBXO11, FBXO33, FBXW7, FGD3, FKBP5, FLI1, FMNL1, FNBP1, FOXN3, FOXO1, FYB1, FYN, G3BP2, GALNT10, GALNT11, GATAD2B, GBP2, GBP5, GCC2, GLCCI1, GLG1, GLS, GNAS, GNB1, GNG2, GNPTAB, GPBP1, GPCPD1, GPRIN3, GRAP2, GSPT1, H2AC6, H3-3B, HECA, HELB, HELZ, HERC1, HERC4, HERPUD2, HIBCH, HLA-A, HLA-B, HNRNPA2B1, HNRNPC, HNRNPH1, HSP90AA1, HSP90AB1, HSPA1B, HSPA8, HSPD1, HSPH1, ID2, IFI16, IKZF1, IKZF2, IKZF3, IL12RB2, IL18R1, IL18RAP, IL7R, INPP4A, INPP4B, INPP5D, IPCEF1, IQGAP2, ISG20, ITGA4, ITGAL, ITK, ITPKB, JAK1, JAKMIP1, JARID2, JAZF1, KANSL1, KAT2B, KAT6A, KAT6B, KCNAB2, KCNQ5, KDM2A, KDM2B, KDM4C, KDM5A, KDM6A, KIF13B, KIF2A, KLF12, KLRC4-KLRK1, KLRD1, KMT2A, KMT2C, KMT2E, LCK, LCP1, LCP2, LEPROTL1, LITAF, LNPEP, LPIN1, LPIN2, LRBA, MALT1, MAP4K4, MAPK1, MBNL1, MBP, MCTP2, MCUB, MDFIC, MECP2, MGAT4A, MGAT5, MIER1, MLLT3, MPP7, MPZL3, MSI2, MSL2, MSN, MVB12B, MYBL1, MYCBP2, MYH9, MYO1F, NAA50, NABP1, NAP1L4, NCALD, NCK2, NCOA2, NCOR2, NDFIP1, NEK7, NFATC2, NFATC3, NIBAN1, NIN, NIPBL, NLRC5, NLRP1, NOL4L, NOP58, NPC1, NR3C1, NUFIP2, NUP210, NUP98, OFD1, OGA, OGT, OSBPL3, OSBPL8, OXNAD1, PABPC1, PACS1, PAG1, PAN3, PARP4, PARP8, PBX4, PCED1B, PCNX1, PCNX2, PDCD4, PDE3B, PDE4B, PDE7A, PDGFD, PDS5A, PHC3, PHF12, PHF20, PIK3CD, PIK3IP1, PIK3R1, PIK3R5, PIP4K2A, PITPNC1, PLCB1, PLCL2, PLEKHA2, PPM1B, PPP1R16B, PPP1R2, PPP2R2B, PPP2R5A, PPP2R5C, PPP3CA, PPP3CC, PPP6R3, PRDM1, PRDM2, PREX1, PRKACB, PRKCB, PRKCH, PRKCQ, PRKX, PRRC2B, PRRC2C, PSME4, PTBP3, PTGES3, PTK2B, PTP4A2, PTPN1, PTPN22, PTPN4, PTPRA, PTPRC, PTPRJ, PUM2, PYHIN1, QTMAN, RAB27A, RAB8B, RABGAP1L, RANBP2, RAP1A, RAP1B, RAP1GDS1, RAPGEF1, RASA1, RASA2, RASA3, RASGRP1, RASSF3, RBL2, RBM39, RBMS1, RCSD1, REL, RESF1, RFX7, RHOH, RICTOR, RIN3, RIPOR2, RNF149, RNF157, RNF19A, RNF213, RNF38, RPL13, RPL13A, RPS6KA3, RSF1, RUNX1, RUNX2, RUNX3, SACM1L, SAMD3, SAMSN1, SARAF, SCML4, SEMA4D, SFMBT2, SH2D2A, SH3KBP1, SIDT1, SIK3, SKAP1, SLA, SLA2, SLAMF6, SLC2A3, SLC38A1, SLFN12L, SMAP2, SMARCA2, SMCHD1, SMYD3, SND1, SORL1, SOS1, SP100, SP140, SPOCK2, SPPL3, SREBF2, SRPK2, SRSF7, SSH2, ST3GAL1, ST6GAL1, STAG2, STAT4, STAT5B, STIM1, STIM2, STIP1, STK10, STK17A, STK17B, STK38, STK39, STK4, STT3B, SUCLG2, SYAP1, SYNE2, SYNRG, SYTL2, SYTL3, TAF15, TAF3, TAFA1, TANK, TAOK3, TBC1D5, TBL1X, TBL1XR1, TC2N, TENT4B, TENT5C, TGFB1, TGFBR2, THEMIS, TLE4, TMC8, TMEM131L, TMEM181, TMEM71, TNFAIP8, TNFRSF1B, TNIK, TNRC6B, TNRC6C, TOX, TPRG1, TRA2A, TRA2B, TRAF3IP3, TRAPPC9, TRERF1, TRPC4AP, TSPAN5, TTC39C, TUT4, TXK, UBAC2, UBE2D2, UBE2K, UBL3, UBR2, UGP2, UHRF2, USP15, USP25, USP3, USP36, UTRN, VAV3, VPS13B, VPS37B, WAC, WDR26, WIPF1, WNK1, XKR6, XPO1, XPO6, XYLT1, YES1, YPEL1, YTHDC1, YWHAB, YWHAZ, ZBED4, ZBTB20, ZC3HAV1, ZCCHC7, ZDHHC20, ZEB2, ZFP36L2, ZFPM1, ZFYVE28, ZHX2, ZNF331, ZNF609, ZNF644, ZNF831, ZNRF2

Column: 41467_2023_42825_MOESM5_ESM.xlsx-Microglia-Wilcoxon_Rank_Sum_Test_implemented_in_Seurat_FindMarkers
Caption: 1. We employed a modified VINE-seq14 protocol to facilitate vascular nuclei extraction and recovered 46,1**2**  Supplementary Data 2
Genes (474): ABCC4, ABHD12, ABI1, ABR, ACAP2, ACER3, ACSL1, ADAM10, ADAM28, ADAM9, ADCY7, ADGRE2, ADGRG1, AGO4, AKAP10, ALOX5, ALPK1, ANK2, ANKRD11, ANKRD44, ANKS1A, ANOS1, AOAH, AP1B1, APBA1, APBB1IP, APMAP, APOE, APPL2, ARHGAP12, ARHGAP15, ARHGAP21, ARHGAP22, ARHGAP24, ARHGAP25, ARHGAP26, ARHGAP6, ARID1A, ARMH3, ATF6, ATM, ATP11A, ATP2C1, ATP6V0A1, ATP6V1B2, ATP8B4, AUTS2, B3GNT5, BACH1, BASP1, BCAR3, BCAS2, BCAT1, BCL2, BCL6, BHLHE41, BIN1, BLNK, BMP2K, C3, CAB39, CACNA1D, CAMK1D, CAPZB, CARD11, CCDC88A, CCND3, CD53, CD69, CD74, CD83, CD86, CDYL, CELF2, CEP170, CHD7, CHD9, CHKA, CHN2, CHST11, CHSY1, CIITA, CLEC7A, CLIP2, CMIP, CMKLR1, CMTM7, COTL1, CPEB3, CPEB4, CPED1, CPVL, CSF1R, CSF3R, CSGALNACT1, CTSB, CTTNBP2, CYFIP1, CYRIA, CYRIB, CYTH1, CYTH4, DAGLB, DENND3, DENND5A, DIAPH2, DIP2B, DISC1, DNAJC13, DNAJC5, DNM2, DNMT3A, DOCK10, DOCK11, DOCK2, DOCK4, DOCK5, DOCK8, DPYSL2, DSCAM, DTNA, DTNB, EIF4G3, ELMO1, EML4, ENTPD1, EPB41L2, EPB41L3, ERC2, ETV6, FAM110B, FAM13A, FAM149A, FAM168A, FAR2, FCGBP, FCGR2A, FCHSD2, FGD2, FGD4, FHIT, FKBP5, FLI1, FMN1, FMNL1, FMNL2, FMNL3, FNBP1L, FNIP2, FOXN3, FOXP2, FRMD4A, FRMD4B, FTH1, FTL, FYB1, GAB2, GAB3, GALNT2, GAREM1, GLDN, GLUL, GNA13, GNAQ, GNB1, GNB4, GNG7, GOLGA4, GPR183, GPRIN3, GRAMD1B, GRB2, GRID2, GRK3, H2AC6, HAMP, HAVCR2, HCK, HCLS1, HDAC4, HDAC9, HEATR5B, HIF1A, HIVEP3, HK2, HLA-DRA, HLA-DRB1, HS3ST4, HSP90AA1, HSP90AB1, HSPA1A, HSPA1B, HSPH1, IFI16, IFNGR2, IGSF21, IKZF1, IL17RA, IL1RAP, INPP4A, INPP5D, IPCEF1, IRAG2, IRAK2, IRF8, ITGA9, ITGAM, ITGAX, ITPR2, JAK3, JAZF1, JDP2, KCNIP1, KCNK13, KCNQ1, KCNQ3, KDM2A, KHDRBS3, KIF16B, KLHL5, KLHL6, LAP3, LAPTM5, LAT2, LCOR, LDLRAD4, LHFPL2, LIMK2, LIMS1, LPAR6, LPCAT2, LPIN2, LRCH1, LRMDA, LRRK1, LY86, LYN, MAF, MAML2, MAML3, MAN2A1, MANBA, MAP4K4, MBP, MCF2L, MED13L, MEF2A, MEF2C, MERTK, MFSD1, MGAT1, MGAT4A, MGAT5, MKNK1, MOB1B, MS4A6A, MSR1, MTHFD1L, MTSS1, MVB12B, MYCBP2, MYO1F, MYO9B, NAV3, NCK2, NCKAP1L, NCKAP5, NCOR2, NEDD4L, NFATC2, NFIC, NHSL1, NIBAN1, NPL, NUMB, OGFRL1, OLR1, OSBPL3, OTULINL, OXR1, P2RY12, P4HA1, PACS1, PACSIN2, PADI2, PAG1, PALD1, PAN3, PAPOLG, PCNX2, PDE3B, PDE4B, PFKFB3, PHC2, PIAS1, PICALM, PIK3AP1, PIK3CD, PIK3R1, PIK3R5, PKN2, PLA2G4A, PLCG2, PLCL2, PLEKHA2, PLXDC2, POU2F2, PPARD, PPP6R2, PRAM1, PREX1, PRKCA, PRKCB, PRPF38B, PRRC2B, PSAP, PSMA1, PTPN2, PTPRC, PTPRE, PTPRJ, PYGL, QKI, RAB10, RAB1A, RAB20, RAB31, RAC1, RAD51B, RANBP2, RANBP9, RAP1A, RAP1GAP2, RAPGEF1, RASA3, RASGEF1C, RASSF2, RASSF8, RB1, RBM47, RCSD1, REL, RERE, RGL1, RGS1, RGS10, RGS16, RHBDF2, RIN3, RNASET2, RNF130, RNF149, RNF150, RPS6KA3, RREB1, RUBCNL, RUNX1, RUNX2, RYR1, SAMHD1, SAMSN1, SAT1, SCIN, SDCCAG8, SDK1, SERPINB9, SETX, SFMBT2, SGK1, SH3BGRL, SH3KBP1, SH3RF3, SH3TC1, SHTN1, SIPA1L2, SKAP2, SKI, SLA, SLC11A1, SLC1A3, SLC23A2, SLC25A37, SLC2A13, SLC2A3, SLC2A5, SLC4A7, SLC7A5, SLC8A1, SLC9A9, SLCO2B1, SMAP2, SNCA, SND1, SNX1, SNX29, SOAT1, SOCS6, SORL1, SP100, SPATA6, SPP1, SPRED1, SPTLC2, SRGAP1, SRGAP2, SRGAP2B, SRGAP2C, SRGAP3, SRGN, SSH2, ST6GAL1, ST8SIA4, STK32B, STK4, STX7, SUSD6, SWAP70, SYK, SYNDIG1, SYT17, TAB2, TAOK3, TBC1D12, TBC1D14, TBC1D22A, TBC1D2B, TBC1D5, TBC1D8, TBL1XR1, TBXAS1, TCF12, TENM4, TFEC, TFRC, TGFBR1, TGFBR2, TIAM1, TLN2, TLR5, TMEM156, TMEM163, TNFRSF1B, TNRC18, TNS3, TPK1, TRA2B, TRPM2, TSPAN14, TTC7A, UBASH3B, UBE2E2, UGCG, USP15, USP32, USP36, UST, VAV1, VMP1, VOPP1, VPS13C, VSIR, WDFY3, WDFY4, WNK1, ZC3HAV1, ZDHHC14, ZEB2, ZFAND3, ZFP36L1, ZNF331, ZNF609, ZNF710, ZNRF2, ZSWIM6

Column: 41467_2023_42825_MOESM5_ESM.xlsx-Neuron-Wilcoxon_Rank_Sum_Test_implemented_in_Seurat_FindMarkers
Caption: 1. We employed a modified VINE-seq14 protocol to facilitate vascular nuclei extraction and recovered 46,1**2**  Supplementary Data 2
Genes (242): ADAM22, ADAM23, ADARB2, ADGRB3, AGBL4, AK5, AKAP6, AMPH, ANK2, ANK3, ANKRD30BL, ANKS1B, ARPP21, ASIC2, ASTN1, ATP2B2, ATP8A2, ATRNL1, CA10, CACNA1A, CACNA1B, CACNA1D, CACNA1E, CACNG3, CADM2, CADPS, CALN1, CAMK2A, CAMK2B, CAMK2N1, CBLN2, CCSER1, CDH12, CDH18, CDH9, CELF4, CHD5, CHL1, CHRM3, CNKSR2, CNTN1, CNTN5, CNTNAP2, CNTNAP4, CNTNAP5, COBL, CSMD1, CSMD3, CSRNP3, CTNNA2, CTNND2, CUX2, DAB1, DCLK1, DGKB, DGKI, DLG2, DLGAP1, DLGAP2, DNM1, DOCK3, DOK6, DPP10, DPP6, DSCAM, DSCAML1, EML6, ENOX1, EPHA6, ERBB4, ERC2, ESRRG, FGF12, FGF14, FMN2, FRMD4A, FRMD5, FRMPD4, FSTL5, GABBR2, GABRB1, GABRB2, GABRB3, GABRG3, GALNT13, GALNT17, GALNTL6, GRIA1, GRIA2, GRIA3, GRIA4, GRID2, GRIK1, GRIK2, GRIN2A, GRIN2B, GRIP1, GRM1, GRM5, GRM7, GUCY1A2, HCN1, HECW1, HS6ST3, HSPA12A, IL1RAPL1, IQCJ-SCHIP1, KALRN, KAZN, KCNC2, KCND2, KCND3, KCNH7, KCNIP4, KCNJ3, KCNQ5, KCTD16, KHDRBS2, KIF5C, KIRREL3, KSR2, LINGO2, LRFN5, LRRC4C, LRRC7, LRRTM3, LRRTM4, LSAMP, MACROD2, MAP2, MAP7, MAPK10, MAPT, MDGA2, MGAT4C, MSRA, MT-ATP6, MT-CO1, MT-CO2, MT-CO3, MT-CYB, MT-ND1, MT-ND2, MT-ND3, MT-ND4, MTUS2, MYT1L, NAV3, NBEA, NCAM1, NCAM2, NDST3, NEGR1, NELL1, NELL2, NLGN1, NPAS3, NRCAM, NRG3, NRXN1, NRXN3, NTM, NTRK2, NXPH1, OPCML, OSBP2, PAK3, PCDH7, PCDH9, PCLO, PCSK2, PEX5L, PHACTR1, PLCB1, PLD5, PPFIA2, PPM1E, PPP2R2B, PRKCB, PTPRD, PTPRN2, PTPRO, PTPRT, R3HDM1, RALYL, RBFOX1, RBFOX3, RELN, RGS12, RGS7, RIMS1, RIMS2, ROBO1, ROBO2, RTN3, SCN1A, SCN2A, SCN8A, SEZ6L, SGCZ, SHANK2, SHISA9, SLC35F3, SLC4A10, SNAP25, SNAP91, SNRPN, SNTG1, SORCS1, SORCS3, SPOCK3, SPTBN4, SRGAP3, SRRM3, SRRM4, ST6GALNAC5, STXBP5L, SV2B, SYN2, SYN3, SYNPR, SYT1, SYT16, TAFA1, TAFA2, TENM2, TENM4, TMEM108, TMEM132B, TMEM132D, TMEM178B, TMEM232, TNR, TRIM9, UNC5D, UNC79, UNC80, XKR4, ZMAT4, ZNF385D, ZNF536, ZNF804A

Column: 41467_2023_42825_MOESM5_ESM.xlsx-Astrocyte-Wilcoxon_Rank_Sum_Test_implemented_in_Seurat_FindMarkers
Caption: 1. We employed a modified VINE-seq14 protocol to facilitate vascular nuclei extraction and recovered 46,1**2**  Supplementary Data 2
Genes (100): ACOT11, ADCY2, ADD3, ADGRB3, ADGRV1, ANK2, APC, AQP4, ARHGEF4, ASTN2, ATP13A4, BICD1, BMPR1B, CADM1, CADM2, CAMK2G, CDH20, CDH4, CNTN1, CRB1, CTNNA2, CTNND2, DCLK1, DCLK2, DGKG, DLGAP1, DNAH7, DPP10, DPP6, DTNA, ERBB4, FMN2, FUT9, GABRB1, GFAP, GLIS3, GPC5, GPM6A, GPM6B, GPR75-ASB3, KIF1B, LGI1, LRP1B, LRRC4C, LSAMP, MAPK10, MAPT, MED12L, MEIS2, MGAT4C, MMD2, MSI2, MT-ATP6, MT-CO1, MT-CO2, MT-CO3, MT-CYB, MT-ND1, MT-ND2, MT-ND3, MT-ND4, NAV3, NCAM1, NCAM2, NCKAP5, NEBL, NKAIN3, NPAS3, NRCAM, NRG3, NRXN1, NTM, NTRK2, OPHN1, PCDH9, PHYHD1, PITPNC1, PPP2R2B, PRKCA, PSD3, PTPRZ1, RFX4, RYR3, SFXN5, SLC14A1, SLC1A2, SLC1A3, SLC25A18, SLC26A3, SORBS1, STON2, TENM2, TENM4, TNIK, TNRC6A, TPD52L1, TRIM9, WWOX, ZNF98, ZNRF3

Column: 41467_2023_42825_MOESM5_ESM.xlsx-Oligodendrocyte-Wilcoxon_Rank_Sum_Test_implemented_in_Seurat_FindMarkers
Caption: 1. We employed a modified VINE-seq14 protocol to facilitate vascular nuclei extraction and recovered 46,1**2**  Supplementary Data 2
Genes (173): ADARB2, ADGRB3, AGAP1, AK5, AKAP6, AMER2, ANK2, ANK3, ANKS1B, ANLN, ANO4, ARAP2, ARFGEF3, ARHGAP21, ATP10B, ATP8A1, AUTS2, BCAS1, C10orf90, CADM1, CADM2, CCDC88A, CCP110, CD22, CDH20, CDK18, CDK19, CERCAM, CLASP2, CLDN11, CLIP2, CLMN, CNDP1, CNTN2, CNTNAP2, CNTNAP4, COBL, COLGALT2, CREB5, CTNNA3, CTNND2, DAAM2, DIP2B, DIP2C, DLG1, DLG2, DNAJC6, DNM3, DOCK10, DOCK3, DOCK5, DPP6, DPYSL5, DSCAML1, DST, EDIL3, ELMO1, ENOX1, ENPP2, ERBB4, ERBIN, FA2H, FGFR2, FRMD4B, FRMD5, FUT8, GAB1, GALNT13, GNAO1, GNG7, GPM6B, GRID1, GRM3, HHIP, IL1RAPL1, KCNH8, KCNMB4, KIF6, KIRREL3, KLHL32, LAMP2, LIMCH1, LMTK1, LPAR1, LPGAT1, LRP1B, LRP2, LRRC7, LSAMP, MAGI2, MAN2A1, MAP4K4, MAP4K5, MAP7, MAPT, MBP, MEGF10, MOBP, MT-CO1, MT-CO2, MT-CO3, MT-ND1, MT-ND2, MT-ND3, MT-ND4, NALCN, NCAM1, NCAM2, NCKAP5, NEO1, NFASC, NKAIN2, NLGN1, NPAS3, NRXN3, NTM, OSBP2, OTUD7A, PALM2AKAP2, PCDH9, PCSK6, PDE1C, PDE4B, PEX5L, PHACTR3, PHLPP1, PIEZO2, PIP4K2A, PLCL1, PLEKHH1, PLP1, POLR2F, PPM1H, PPP2R2B, PRUNE2, PSEN1, PTPRD, PTPRK, PXK, QDPR, QKI, RNF144A, RNF220, SCD5, SGK1, SH3GL3, SH3TC2, SHROOM4, SHTN1, SIK3, SLAIN1, SLC24A2, SLC26A3, SLC44A1, SLC5A11, SLCO1A2, SLCO3A1, SPOCK1, SPOCK3, SRCIN1, ST18, TF, TMEFF2, TMEM144, TMEM165, TMTC2, TRIM2, TTLL7, UGT8, UNC5C, ZDHHC20, ZEB2, ZNF536

Column: 41467_2023_42825_MOESM5_ESM.xlsx-OPC-Wilcoxon_Rank_Sum_Test_implemented_in_Seurat_FindMarkers
Caption: 1. We employed a modified VINE-seq14 protocol to facilitate vascular nuclei extraction and recovered 46,1**2**  Supplementary Data 2
Genes (195): ADAMTS17, ADARB2, ADGRB3, ADGRL3, AGAP1, ALK, ANK3, ANKS1B, ARHGEF4, ARPP21, ASTN1, ASTN2, ATCAY, ATP10B, ATRNL1, BCAS1, BRINP3, C10orf90, CA10, CACNA1A, CADM1, CADM2, CADPS, CDH10, CDH20, CHD7, CHL1, CHST11, CNTN1, CNTNAP5, COBL, COL9A1, CSMD1, CSMD2, CSMD3, CSRNP3, CTNNA2, CTNND2, CTTNBP2, DAB1, DCC, DGKG, DGKI, DLG2, DLGAP1, DNER, DNM3, DOCK3, DPP10, DPP6, DSCAM, DSCAML1, EPN2, ERBB4, ESRRG, FERMT1, FGF12, FGF14, FHIT, FRMD5, GALNT13, GNG7, GPM6A, GPM6B, GRIA2, GRIA3, GRIA4, GRID2, GRIK1, GRIK2, GRIK4, GRM5, GRM7, GSG1L, HECW1, HIP1, HS6ST3, IL1RAPL1, KAT2B, KAZN, KCND2, KCNH8, KCNIP1, KCNIP4, KHDRBS3, KIAA1217, KIF13A, KIF26B, LHFPL3, LRP1B, LRRC4C, LRRC7, LRRN1, LRRTM3, LRRTM4, LSAMP, LUC7L3, LUZP2, MAP2, MAPT, MDGA2, MEGF11, MEIS2, MMD2, MMP16, MPPED2, MT-ATP6, MT-CO2, MT-CO3, MT-CYB, MT-ND1, MT-ND3, MT-ND4, MYO16, MYT1, NALCN, NALF1, NAV1, NAV2, NAV3, NCAM1, NCAM2, NCKAP5, NEGR1, NELL1, NKAIN3, NLGN1, NLGN4X, NLGN4Y, NOL4, NOVA1, NPAS3, NRCAM, NRG3, NRXN1, NTM, NTNG1, NTRK2, NXPH1, OPCML, OPHN1, PCDH15, PCDH7, PCDH9, PDE4B, PDZD2, PHACTR3, PHYHIPL, PLD5, PLPPR1, POU6F2, PPFIA2, PPP1R9A, PPP2R2B, PRKCA, PTPRD, PTPRT, PTPRZ1, RALYL, RGS7, SCD5, SCN1A, SCN3A, SEMA5A, SEZ6L, SGCD, SGCZ, SGK1, SLC1A2, SLC35F1, SMOC1, SNTG1, SORCS1, SORCS3, SOX6, SPOCK3, STK32A, STXBP5L, SYN3, TAFA2, TANC2, TENM1, TMEM132B, TMEM132C, TMEM132D, TNIK, TNR, TNRC6A, TRIM9, UNC79, VCAN, XKR4, XYLT1, ZDHHC14, ZNF462

Column: 41467_2023_42825_MOESM7_ESM.xlsx-Endothelial_trajectorydegs-Moran_s_I_implemented_in_monocle3_graph_test
Caption: integrating the leptomeningeal dataset with recent snRNA-seq data of cortical vessels from Yang et al1**4**  Supplementary Data 4
Genes (483): A2M, ABCA1, ABCB1, ABCC4, ABCD3, ABI3BP, ABLIM1, ABR, ACKR1, ACSL4, ACTB, ACTN1, ACTR3, ADAMTS1, ADAMTS9, ADAMTSL3, ADD1, ADGRF5, ADGRG6, ADGRL2, ADGRL3, AFF3, AGFG1, AHCTF1, AKAP12, AKAP13, ALPL, ANKS1A, AP3S1, ARHGEF28, ARHGEF3, ARID5A, ARID5B, ARL15, ARL5B, ARRDC3, ART4, ATAD2, ATF3, ATP10A, ATP13A3, ATP2A3, ATP8B4, BAALC, BACE2, BAIAP2, BBS9, BCOR, BCR, BGN, BIRC3, BMP2K, BMP6, BMX, BNC2, BNIP3, BSG, BTG1, BTNL9, C1GALT1, C1orf21, CACHD1, CACNA1C, CALCRL, CALD1, CAPZA2, CBLB, CCDC200, CCNL1, CCNY, CCSER1, CCSER2, CD34, CD9, CDH11, CDH13, CDH2, CDH23, CDK14, CDYL2, CEBPD, CELF2, CEMIP, CEMIP2, CGNL1, CLDN10, CLEC2B, CLIC4, CLU, CMTM8, CNOT8, COG7, COL25A1, COL8A1, CP, CPAMD8, CPD, CPE, CPXM2, CTNNAL1, CTTNBP2, CTTNBP2NL, CX3CL1, CYP1B1, CYSLTR1, CYTH1, DACH1, DEPP1, DIPK2B, DKK2, DNAH5, DNAJB1, DNM3, DOK5, DST, DUSP1, DUSP5, EEF1A1, EFNA5, EFNB2, EGLN1, ELL2, ELN, EPAS1, EPB41L3, EPB41L4A, ERO1A, ESYT2, ETS2, EYA1, FAM162A, FBLIM1, FBLN2, FBLN5, FBN1, FGF2, FGFR1, FKBP5, FLI1, FLNB, FLT1, FLT3, FLVCR2, FMNL2, FMO2, FRMD4B, FTH1, FUT8, G3BP2, GABARAPL1, GALNT17, GALNT18, GAREM1, GASK1B, GBP2, GFOD1, GGA2, GJA5, GNA14, GNAI1, GPM6A, GRB14, H2AC6, H3-3B, HBP1, HERPUD1, HEY1, HEY2, HIF1A, HILPDA, HIPK3, HLA-A, HLA-E, HLF, HMBOX1, HMCN1, HNRNPC, HOMER2, HRH1, HSP90AA1, HSP90AB1, HSP90B1, HSPA1A, HSPA1B, HSPA5, HSPB1, HSPD1, HSPH1, ICAM1, ICAM2, IER3, IFITM3, IFNGR1, IFNGR2, IFRD1, IGF2BP2, IGFBP3, IKZF1, IL18R1, IL1R1, IL33, IL33R, IL4R, IL6R, IL6ST, IRAK2, IRF6, ITGA1, ITGA2, ITGA6, ITGA9, ITPRID2, ITSN1, JAG2, JAK1, JUN, JUNB, JUND, KANK1, KCNIP4, KCNJ2, KCTD8, KLF2, KLF6, KLF7, KLF9, KYNU, LAMA2, LDHA, LDLRAD3, LEF1, LEPR, LHFPL6, LIFR, LIMCH1, LINGO1, LIPG, LMBR1, LMCD1, LMO2, LPP, LRBA, LRCH1, LRRC1, LTBP4, LYST, MAFF, MAOA, MARCHF6, MAST4, MCC, MCF2L, MCTP2, MECOM, MEDAG, MEF2A, MET, MFSD2A, MGP, MIMS1, MMRN1, MRTFB, MTUS2, MXI1, MYO1B, MYOF, NALF1, NAMPT, NDRG1, NEBL, NEDD9, NFIB, NFIL3, NFKBIA, NFKBIZ, NKAIN2, NLGN1, NMUR2, NOCT, NOS1, NOS1AP, NOSTRIN, NOVA1, NR1D1, NR3C2, NR4A1, NRP1, NUAK1, OBSCN, OSMR, PALD1, PARD6G, PATJ, PCDH17, PCK1, PCSK5, PDE10A, PDE3A, PDE4D, PDE7B, PDGFD, PDIA3, PDK4, PDLIM1, PDXK, PDZRN3, PELI1, PELI2, PER1, PGM2L1, PIAS2, PIK3C2B, PITPNC1, PITPNM2, PKHD1L1, PKP4, PLA1A, PLCG2, PLCXD3, PLEKHH2, PLIN2, PLOD2, PLPP1, PLS3, PLXNA2, PNPLA8, PON2, POSTN, PPFIBP1, PPM1H, PPP1CB, PRDM16, PREX1, PRICKLE2, PRKCH, PTGIS, PTGS2, PTMA, PTP4A1, PTPRG, PTPRJ, PTPRK, PXN, RAB7A, RAB8B, RALGAPA2, RAMP3, RAPGEF1, RAPGEF4, RAPGEF5, RARB, RASAL2, RASGEF1B, RASGRF2, REL, RFTN1, RGS2, RGS5, RHOB, RHOBTB1, RNF115, ROR1, RORA, RPS6KA5, RYR3, S100A6, SAMD4A, SAMD5, SCARB1, SDK1, SELE, SELP, SEMA3E, SEMA3G, SEMA6A, SERPINE1, SERPINE2, SERPINH1, SETBP1, SFMBT2, SGPP2, SH3BGRL2, SH3PXD2B, SH3RF3, SHROOM2, SINHCAF, SLC16A1, SLC19A3, SLC1A1, SLC22A23, SLC26A2, SLC26A3, SLC2A1, SLC2A3, SLC39A10, SLC45A4, SLC4A4, SLC4A7, SLC6A6, SLC7A1, SLC7A2, SLC7A5, SLC8A1, SLCO2A1, SLCO2B1, SMAD1, SMAD6, SNTG2, SOD2, SORBS1, SORBS2, SORT1, SPECC1, SPOCK1, SPOCK3, SQSTM1, SRGN, SRPX, ST3GAL6, ST6GALNAC3, STC1, STEAP1B, STOM, STXBP6, SULF1, SUN1, SWAP70, SYNE1, SYNJ2, TANC2, TBC1D4, TC2N, TCF7L1, TGFB2, TGFBR3, THSD4, THSD7A, TIMP1, TIPARP, TLL1, TM4SF1, TMEM132C, TMEM268, TMSB10, TMSB4X, TMTC2, TNFAIP3, TNFRSF10B, TOX2, TPD52L1, TPM4, TPO, TRA2B, TRIB2, TRPM6, TRPS1, TSC22D3, TSHZ2, TSPAN5, TXNIP, UBAP1, UBC, UGCG, UNC5C, VAPA, VCAM1, VEGFC, VIM, VWF, WIPF3, WTAP, XKR6, YBX3, ZBTB10, ZFAND5, ZFP36, ZFP36L1, ZMYND8, ZNF292, ZNF385B, ZNF385D, ZNF521, ZNF608

Column: 41467_2023_42825_MOESM7_ESM.xlsx-Mural_trajectorydegs-Moran_s_I_implemented_in_monocle3_graph_test
Caption: integrating the leptomeningeal dataset with recent snRNA-seq data of cortical vessels from Yang et al1**4**  Supplementary Data 4
Genes (280): ABCC9, ACTA2, ACTB, ACTG2, ADAM19, ADAMTS1, ADAMTS12, ADAMTS2, ADAMTS4, ADAMTS9, ADAMTSL3, ADCY3, ADGRB3, ADGRF5, ADGRG6, ADGRL3, ADIRF, AKAP12, AKAP6, ALDH1A1, ALDH1A2, ANK3, ANKRD29, ANKRD33B, ANO2, ANO3, AOX1, APBB2, APOE, ARHGAP15, ARHGAP20, ARHGAP28, ARHGAP42, ARHGEF10L, ART4, ASAP1, B2M, BCOR, BGN, BNC2, C11orf96, C7, CACNA1C, CARMIL1, CCDC81, CCL19, CD151, CD38, CD44, CDH13, CDHR3, CFH, CGNL1, CHSY1, CHSY3, CLIC6, CLSTN2, CNKSR3, CNN1, CNR1, CNTN4, CNTNAP3, COL18A1, COL1A1, COL1A2, COL6A3, COL8A1, CORO2B, CPM, CRISPLD2, CSGALNACT1, CSRP1, DCLK1, DES, DGKB, DLC1, DOCK10, DSTN, DTWD1, EBF3, EEF1A1, EFEMP1, ELMO1, ELOVL7, EML4, ENOX1, ENTREP2, EXT1, EYA1, EYA2, EYA4, FAM107B, FAM13C, FBN1, FGF10, FHL1, FHL2, FKBP5, FLI1, FLNA, FLRT2, FLT1, FLT3, FN1, FRY, FYN, GALNT17, GAS1, GJC1, GLIS1, GLIS3, GPC3, GPC6, GRIA4, GRID1, GRID2, GRIK2, GRIN2A, GSE1, GUCY1A2, HHIP, HIPK2, HMCN1, HSP90AA1, HSPB1, HTR7, ID4, IGFBP5, INHBA, IPCEF1, IRAK3, ITGA11, ITGA5, ITGBL1, KCNAB1, KCNK6, KCNMA1, KCNT2, LAMB1, LDB2, LGALS1, LINGO1, LMO3, LPL, LPP, LRP1B, MAML3, MCAM, MCC, MFGE8, MID1, MORF4L2, MPO, MPP7, MTHFD1L, MYH11, MYL6, MYL9, MYO1B, NALCN, NAV2, NCKAP5, NEURL1B, NHSL2, NID1, NID2, NLGN1, NOS1AP, NOX4, NR1H4, NR2F1, NRP1, NTM, NTRK3, OSMR, PALLD, PAPPA, PARD3, PCDH7, PCSK5, PDE10A, PDE1C, PDE4D, PDE8B, PDGFC, PDLIM3, PDLIM5, PDZRN4, PECAM1, PHACTR1, PID1, PIP5K1B, PITPNC1, PLN, PLPPR4, PLXDC2, PODN, PPM1L, PPP1R14A, PRDM16, PRELP, PRKCH, PRKG1, PRSS23, PRUNE2, PTMA, PTP4A3, PTPRB, PTPRG, PTPRK, RASGEF1B, RERG, RFTN1, RGS6, RHOB, RIPK4, RIPOR3, ROR1, ROR2, RORA, RPLP1, RYR2, S100A6, S100A8, S100A9, SASH1, SAT1, SDK1, SEMA5A, SGCD, SH3BP5, SH3D19, SLC24A3, SLC26A3, SLC2A3, SLC38A11, SLC39A11, SLC6A1, SLC9A9, SLIT2, SMOC2, SNCAIP, SORBS2, SORCS2, SORT1, SOX6, SPARCL1, SPHKAP, SPNS2, STEAP1B, STEAP4, STK32B, STK39, SULF1, SYNDIG1, SYNPO2, SYTL2, TAGLN, TBC1D1, TBX2, TEK, TFPI, TGM2, THBS2, TLE2, TMEM131L, TNXB, TOGARAM2, TPM2, TRAM2, TSHZ2, TTC39C, UNC13C, VCAN, VGLL3, VIM, VWF, XYLT1, ZBTB7C, ZFHX3

Column: 41467_2023_42825_MOESM17_ESM.xlsx-ACD_RNAScope_Probes-Probe
Caption: Eclipse Ti2-E microscope (Nikon) at 20x and 40x. Antibodies are listed in Supplementary Data **14**  Supplementary Data 14
Genes (7): C3, CD163, CD83, LAMA2, MRC1, SLC7A2, TRPM3

Column: 41467_2023_42825_MOESM8_ESM.xlsx-Fibro_1a-Wilcoxon_Rank_Sum_Test_implemented_in_Seurat_FindMarkers
Caption: snRNA-seq dataset. Interestingly, we identified four transcriptionally distinct subtypes (Fig. 3a, b; Supplementary Data **5**)  Supplementary Data 5
Genes (107): ADGRL3, AGBL1, AHCYL2, ALPL, APCDD1, ARHGAP21, B4GALT1, BMPER, BMPR1B, BNC2, C8orf34, CACNA2D3, CACNB2, CADPS2, CD55, CDON, CHRM3, CHSY3, CNTN4, COL23A1, CUX1, CYP1B1, CYP3A5, DGKD, DUSP1, ERO1A, ESYT2, EVA1C, EYS, FAM91A1, FARP2, FAT3, FBXL7, FBXO32, FCHSD2, FGF7, FHIP1A, FMNL2, FOXO1, FOXP1, FSTL4, FYN, GADL1, GALNT2, GMDS, GNAL, GPC6, GRID2, HDAC4, IGFBP5, KCNMA1, KLHL13, LDB2, LEPR, LINGO2, LRMDA, LRP1B, NAMPT, NDRG1, NET1, PAQR5, PDE7B, PDGFD, PHLDB2, PIEZO2, PITPNC1, PLCL2, PLXNA4, PPP1CB, PPP3CA, PRRX1, PTP4A1, PTPRE, PTPRG, RAPGEF2, SIPA1L1, SLC1A1, SLC24A3, SLC26A2, SLC26A3, SLC2A3, SLC38A1, SLC38A2, SLC39A14, SLC47A1, SLC4A4, SLC7A2, SLC9B2, SLIT2, SMOC1, SNTG2, SPTLC3, STK39, SULF1, TACC1, TCF7L1, TCF7L2, TENM2, TGFB2, THSD4, TMOD1, TSC22D3, USH1C, VEGFA, WWTR1, YBX3, ZFHX3

Column: 41467_2023_42825_MOESM8_ESM.xlsx-Fibro_1b-Wilcoxon_Rank_Sum_Test_implemented_in_Seurat_FindMarkers
Caption: snRNA-seq dataset. Interestingly, we identified four transcriptionally distinct subtypes (Fig. 3a, b; Supplementary Data **5**)  Supplementary Data 5
Genes (75): ADAMTSL3, AHCYL2, AHNAK2, AKAP9, ALCAM, ANK2, ANK3, APP, ARHGEF28, ARNT2, ATP1A2, ATP8B1, AUTS2, C8orf34, CACNB2, CADPS, CEMIP, CLDN11, CLU, CNTN5, CPLANE1, CTNNA3, DLGAP1, DSP, ERBB4, EYA2, FER1L6, FHOD3, GCNT2, GLCCI1, GUCY1A1, ILDR2, KHDRBS2, KIAA1217, LGR4, LHFPL2, LINGO2, LMNTD1, LRCH1, MAPK4, MAST4, NCAM1, NEBL, NECAB1, NRG3, NUDT4, PCDH9, PDE1A, PKP2, PLCL1, PPFIBP1, PTGDR, PTGDS, PTPN13, SEMA3D, SLC39A11, SLC8A1, SLC9A2, SNED1, SORBS1, ST6GAL1, STIM2, STXBP6, SYNE2, THSD4, TJP1, TLN2, TP63, TRPM3, UHRF2, UNC5C, USP53, VAV3, VIM, ZNF385B

Column: 41467_2023_42825_MOESM8_ESM.xlsx-Fibro_2a-Wilcoxon_Rank_Sum_Test_implemented_in_Seurat_FindMarkers
Caption: snRNA-seq dataset. Interestingly, we identified four transcriptionally distinct subtypes (Fig. 3a, b; Supplementary Data **5**)  Supplementary Data 5
Genes (81): ADAM12, ADAMTS12, AGBL4, ALDH1L1, ANKS1B, ARHGAP29, ATP1A2, ATP1B3, BICC1, CABLES1, CACNA1A, CAPZB, CELF2, CEMIP, CFH, CHST15, COL18A1, COL4A5, COLEC12, DAPK1, DIXDC1, DST, EDA, EHBP1, EPHA7, FGF13, GALNT17, GOLGA4, GPM6A, GREB1, HIF3A, HS3ST5, ITGA1, ITGA8, ITPR2, ITSN1, JAZF1, KAZN, KCNK2, KCNQ3, KCNT2, KDR, LAMA2, LAMA4, MAGI2, MAPK4, MDGA2, MID1, MYRIP, NID1, NOVA1, NRG1, PDE7A, PLCB4, PLEKHG4B, PRKCA, PTGDS, PTN, RANBP3L, ROBO1, ROBO2, SASH1, SGIP1, SH3D19, SLC13A3, SLC13A4, SLC16A12, SLC1A3, SLC22A3, SLC6A1, SLC6A13, SLC6A20, SLC7A11, SLCO1A2, SNCAIP, SVIL, SYNE2, SYTL4, TMEM132C, TPM1, TRPM3

Column: 41467_2023_42825_MOESM8_ESM.xlsx-Fibro_2b-Wilcoxon_Rank_Sum_Test_implemented_in_Seurat_FindMarkers
Caption: snRNA-seq dataset. Interestingly, we identified four transcriptionally distinct subtypes (Fig. 3a, b; Supplementary Data **5**)  Supplementary Data 5
Genes (95): ABCA10, ABCA6, ABCA8, ABCA9, ACSS3, ADAM12, AFF3, AKAP12, APBB2, APOD, ARHGAP29, BCL6, BICC1, C7, CALD1, CBLB, CELF2, CEMIP, CFH, COL1A2, COL4A1, COL4A2, COL6A3, COLEC12, CP, CRIM1, DCN, DENND2A, DLC1, EBF1, ELL2, ELN, EPS8, FBLN1, FBN1, FLRT2, GLIS3, GPX3, HSP90AA1, IGF1, IGFBP7, ITGA8, ITIH5, ITSN1, KAZN, KCNQ3, KCNT2, LAMA2, LAMA4, LAMB1, LAMC3, LDLRAD3, LHFPL6, LTBP2, MACF1, MAMDC2, MAML2, MTSS1, MYO10, NAV2, NID1, NLGN1, NTRK3, PDE3A, PID1, PLCB4, PLXDC2, PRICKLE1, RARB, RASAL2, RBMS3, RBPMS, RNF220, RORA, SASH1, SAT1, SETBP1, SGIP1, SH3D19, SLC16A12, SLC1A3, SPIDR, SPTBN1, SVIL, TCF4, TGFBR2, TGFBR3, TIMP3, TMEM132C, TPM1, TRIO, TRPS1, USP53, XYLT1, ZEB1
